Paper: PMC5710091
Gene lists read by software from the paper's tables and supplementary files (Rummagene). Names were converted to human gene symbols, whatever the organism studied; row order is not kept.

Column: 12859_2017_1951_MOESM5_ESM.xls-Sheet1-Unnamed_2
Caption: Based on the 9**5**  Variants inside the variant database flagged by the quantile-based approach for further investigation. (XLS 42 kb)
Genes (9): ADA ASPM ATM BBS1 BTD CYP27A1 CYP4V2 KCNJ1 SETX
